Paper: PMC7268297
Source: Rummagene, which extracts columns of genes from supplementary tables. Genes are given as human symbols even where the study used another organism, and not in the table's order.

Column: 13229_2020_Article_343.nxml--Key_genes
Caption: An estimated 5–**1**  Frequent CNVs associated with risk for neurodevelopmental disorders (NDDs)HYDIN2, PRKAB2, CHD1L, BCL9, GJA5, GJA8, GPR89BNRXN1DLG1CLDN3, CLDN4, GTF2, ELN, LIMK1, KCTD7, CLIP2, STX1A,EHMT1CYFIP1UBE3A, ATP10A, GABARB3, GABARA5, GABARG3CHRNA7NDE1, MYH11KCTD13, ALDOA, CORO1A, MAPK3, TAOK2NF1TBX1, COMT, PI4KA, SEPT6SHANK3
Genes (7): CHRNA7 NRXN1 DLG1 CYFIP1 EHMT1 NF1 SHANK3
